Paper: PMC3808578
Gene lists read by software from the paper's tables and supplementary files (Rummagene). Names were converted to human gene symbols, whatever the organism studied; row order is not kept.

Column: 10.1369_0022155413502360.nxml--Unnamed_0
Caption: and in total, 14 antibodies were used for IHC staining, targeting 13 different proteins (**Table 2**)  Antibodies Included in the StudyProteinABCG1ACAT1ACTL7BANXA1HPA011271 R PAbB2MCALD1CTCFKRT1MAP2SIGLEC6STMN1TOP2AVIL1
Genes (13): ACAT1, CALD1, MAP2, ANXA1, CTCF, ACTL7B, KRT1, B2M, SIGLEC6, ABCG1, TOP2A, VIL1, STMN1
